Paper: PMC10624900 (part 7 of 7)
Source: Rummagene, which extracts columns of genes from supplementary tables. Genes are given as human symbols even where the study used another organism, and not in the table's order.

Column: 41467_2023_42825_MOESM10_ESM.xlsx-myeloid_MGvsBAM-Negative_binomial_generalized_mixed_model_Bonferroni_correction
Caption: microglial cluster detected in our dataset and performed differential gene expression analysis. We detected **7**  Supplementary Data 7
Genes (736): A2M, ABCA1, ABCC4, ABI1, ABI3, ABR, ACSL1, ACSL3, ADAM28, ADAMTSL2, ADCY3, ADGRA3, ADGRB3, ADGRG1, ADGRG6, ADIPOR1, AFF1, AFF3, AFF4, AGFG1, AHNAK, AIDA, AK4, AKNA, AKT3, ALOX5, ALPK1, AMD1, ANKH, ANKRD11, ANKRD44, ANKS1A, ANOS1, ANTXR2, ANXA1, AOAH, AP1S2, AP2A2, APBB1IP, APOE, APP, APPL2, ARAP2, ARG2, ARHGAP10, ARHGAP12, ARHGAP18, ARHGAP20, ARHGAP21, ARHGAP22, ARHGAP24, ARHGAP25, ARHGAP26, ARHGAP35, ARHGAP5, ARHGEF7, ARID1A, ARL5A, ARL8B, ARMC2, ARRDC3, ASAH1, ASAP1, ASPH, ATF3, ATG7, ATP11A, ATP1B1, ATP1B3, ATP2C1, ATP6V0A1, ATP6V1C1, ATP8B4, AZI2, B3GNT5, BACH1, BCAT1, BHLHE41, BIN1, BLNK, BLVRA, BMP2K, BMPR1A, BNIP3, BNIP3L, BRD2, BTG1, C12orf75, C3, C5AR1, CA8, CACNA1A, CACNA1D, CALCOCO2, CALU, CAMK1D, CAMKK2, CAPN7, CAPZB, CARD11, CARMIL1, CBL, CCDC141, CCDC170, CCSER1, CD163, CD163L1, CD164, CD200R1, CD209, CD28, CD44, CD69, CDYL, CEBPD, CEMIP2, CEP170, CERS6, CERT1, CHD7, CHD9, CHST11, CIITA, CITED2, CKS2, CLEC2B, CLEC4E, CLIP2, CLIP4, CLK1, CMIP, CMKLR1, COLEC12, COTL1, CPEB2, CPM, CPNE8, CR1, CREBRF, CREM, CRISPLD2, CRTC3, CSF1R, CSF3R, CSGALNACT2, CTDSPL, CTNNB1, CTTNBP2, CTTNBP2NL, CUL1, CX3CR1, CXCL8, CYFIP1, CYRIB, CYTH1, CYTH3, DAGLB, DAPK1, DDIT3, DDX24, DDX3X, DDX3Y, DEF6, DENND1A, DENND2B, DENND3, DENND4C, DGKD, DGKH, DHTKD1, DIAPH2, DIP2B, DIP2C, DMXL1, DMXL2, DNAAF9, DNAJA1, DNM1, DNMT3A, DOCK1, DOCK10, DOCK4, DOCK8, DPYD, DPYSL2, DRAM1, DSCAM, DST, DTNB, EDA, EFR3A, EGLN3, EGR1, EIF1, EIF4A2, EIF4A3, EIF5, ELF1, ELK3, ELL, EMB, EMILIN2, EML1, EML4, ENTPD1, EPAS1, EPB41, EPB41L2, EPB41L3, EPHB2, EPS15, ERC2, ESR1, ESYT2, ETV6, EVL, EYA2, F13A1, FAM107B, FAM135A, FAM13A, FAM149A, FAM168A, FAM20A, FAR1, FCGR2B, FCGR2C, FCGR3A, FCGRT, FCHO2, FCHSD2, FGD6, FGF13, FGFR1, FGL2, FKBP5, FMN1, FMNL3, FNBP1, FNBP1L, FNDC3A, FNDC3B, FOS, FOSB, FOSL2, FOXK1, FOXN3, FOXO3, FOXP2, FRMD4A, FRMD4B, FTH1, FYB1, GADD45B, GALM, GALNT10, GALNT2, GAREM1, GAS2L3, GAS7, GFOD1, GLDN, GNB4, GNG12, GNG7, GPNMB, GRAMD2B, GRB2, GRID2, H2BC5, H3-3A, HAMP, HBEGF, HDAC4, HEATR5B, HEG1, HELZ, HERPUD1, HIVEP3, HMGB2, HMGCS1, HNRNPA2B1, HNRNPLL, HPCAL1, HRH1, HS3ST2, HS3ST4, HSPA5, HTRA1, IDH1, IDI1, IER3, IFNGR1, IFRD1, IGSF21, IKBKE, IKZF1, IL12RB2, IL1RAP, IL4R, IL7, INPP5D, IPCEF1, IPMK, IQCN, IQGAP1, IQGAP2, IQSEC1, IRAG2, IRAK3, IRF2BP2, IRS2, ITGA9, ITGAL, ITGAM, ITGAV, ITGAX, ITPK1, ITPR1, ITPR2, ITSN1, IVD, IVNS1ABP, JAK3, JARID2, JAZF1, JMJD1C, JUN, JUNB, JUND, KBTBD12, KCNAB2, KCNE1, KCNIP1, KCNK13, KCNMA1, KCNQ3, KHDRBS3, KIF1B, KIF26B, KIF2A, KIF3C, KLF2, KLF4, KLF6, KLF7, KLHL15, KLHL24, KLHL28, KLHL5, KSR1, KYNU, LAT2, LATS2, LDLR, LDLRAD3, LGMN, LHFPL2, LILRB1, LILRB5, LIMD1, LIMK2, LITAF, LMO2, LONRF1, LPCAT2, LPIN1, LPIN2, LRCH1, LRMDA, LRRK1, LY86, LYN, LYST, LYVE1, MAF, MAFB, MAFF, MAGI3, MAML2, MAML3, MAN1A1, MAP1LC3B, MAP3K5, MAP3K8, MAP4K4, MARCHF3, MARCO, MAST3, MBNL2, MCF2L, MCL1, MCTP1, MDFIC, ME1, MED13L, MEF2A, MERTK, METRNL, MFSD12, MGAT4A, MIA2, MICU3, MITF, MLXIP, MLXIPL, MOB3B, MPPED2, MPZL1, MRC1, MRC2, MS4A4A, MS4A4E, MS4A7, MSN, MSR1, MTHFD1L, MTMR6, MXD1, MXI1, MYCBP2, MYH9, MYLIP, MYO15B, MYO1F, MYO5A, MYO6, MYOF, NAA20, NAMPT, NAPA, NAV3, NCK2, NCKAP5, NDRG1, NF1, NFATC2, NFIC, NIBAN1, NLGN4Y, NOL4L, NR4A2, NR4A3, NRP2, NUAK1, NUFIP2, NUP58, NUPR1, NXF1, NXN, OLR1, OSBPL6, OXR1, P2RY12, PABPC1, PABPC4, PACSIN2, PADI2, PAG1, PALD1, PANK2, PAPSS2, PARVB, PCNX2, PDE7B, PDGFC, PEAK1, PGM5, PHC2, PICALM, PID1, PIK3AP1, PIK3C2B, PKD2, PLA2G4A, PLAG1, PLAUR, PLCB2, PLCG2, PLCL1, PLD3, PLIN2, PLPP1, PLTP, PLXDC2, PLXND1, PMP22, PNRC1, POLR2A, POU2F2, PPA1, PPM1L, PPP1R10, PPP1R15A, PPP6R2, PRAM1, PRDM11, PREX1, PRKAG2, PRKAR2B, PRKCA, PRKCE, PRKD3, PRRC2B, PSD3, PTCHD4, PTGER4, PTGS1, PTK2B, PTPN14, PTPN2, PTPRC, PTPRE, PTPRJ, PXN, PYGL, QKI, RAB20, RAB7A, RAB8B, RAC1, RALGPS2, RAP1A, RAP1GAP2, RAP2B, RAPH1, RASA2, RASA3, RASAL2, RASAL3, RASGEF1B, RASGEF1C, RASSF8, RBM47, RBMS1, RBPJ, RCSD1, RGCC, RGL1, RGS1, RGS10, RGS16, RGS2, RHBDF2, RHOBTB3, RHOH, RIN3, RIPK2, RNASE1, RNASET2, RND3, RNF144B, RNF149, RNMT, RPH3AL, RPS6KA1, RPS6KA3, RTN1, RTTN, RUBCNL, RUNX2, RYR1, SAMD12, SAMSN1, SAP30, SASH1, SAT1, SBF2, SCD, SCIN, SCN9A, SCRN1, SDCBP, SDK1, SELENOP, SEPTIN11, SEPTIN9, SERINC5, SESN1, SESTD1, SETBP1, SFMBT2, SH2B2, SH3BP5, SH3KBP1, SH3PXD2A, SH3PXD2B, SH3RF3, SHTN1, SIAH2, SIGLEC1, SIPA1L1, SIPA1L2, SKI, SKIL, SLC16A10, SLC18B1, SLC25A37, SLC2A3, SLC2A5, SLC38A2, SLC38A6, SLC45A4, SLC49A4, SLC7A5, SLC7A6, SLC8A1, SMCHD1, SMURF1, SNX6, SNX8, SNX9, SOCS6, SOD2, SORL1, SP100, SP140, SPATA6, SPATS2L, SPECC1, SPIDR, SPNS2, SPP1, SQSTM1, SRGAP2, SRGAP2B, SRGAP2C, SRGAP3, SRSF3, SRSF7, SSBP2, SSH1, SSH2, ST3GAL1, ST6GAL1, ST6GALNAC3, STAB1, STAMBPL1, STARD13, STARD4, STK10, STK17A, STK17B, STON2, STRBP, STX2, SYNDIG1, SYT17, SYT6, TAB2, TAL1, TANC1, TAOK3, TBC1D1, TBC1D22A, TBC1D2B, TBC1D30, TBC1D8, TBXAS1, TCF4, TDRD10, TEC, TENM4, TENT5A, TESK2, TEX14, TFRC, TGFB2, TGFBI, TGFBR1, TGIF1, THBS1, THRB, TIAM1, TJP1, TLN2, TLR4, TLR5, TM6SF1, TMEM156, TMEM163, TMEM170B, TMT1A, TNFAIP3, TNS1, TPD52L2, TPST1, TRAF3IP3, TRERF1, TRPS1, TSC22D3, TSHZ3, TSPAN14, TSPYL2, TTC7A, TTC7B, TTN, TTYH3, UACA, UBE2D2, UBE2D3, UBE2E2, UGCG, UNC5B, USP36, USP6NL, UTRN, VAPA, VASH1, VAV1, VAV3, VCAN, VEGFA, VMP1, WDFY4, WDR36, WDR74, WLS, WNK1, WNT5A, WSB1, WWP1, YPEL5, ZBTB10, ZBTB16, ZCCHC2, ZEB1, ZEB2, ZFAND5, ZFP36L2, ZMAT3, ZNF331, ZNF652, ZNF710, ZNF844, ZNRF2

Column: 41467_2023_42825_MOESM11_ESM.xlsx-BAM_1-Wilcoxon_Rank_Sum_Test_implemented_in_Seurat_FindMarkers
Caption: distinct subtypes of BAM cells represented in our data (Fig. 5a, b, Supplementary Data **8**)  Supplementary Data 8
Genes (27): CPM, CSGALNACT1, DISC1, DOCK2, EIF4G3, EPS15, F13A1, FGF13, FKBP5, FMN1, HS3ST2, HSP90AA1, HSPA1A, HSPH1, MAF, MERTK, MPPED2, MRC1, MYO5A, PDGFC, RBMS1, SLC9A9, SLCO2B1, STAB1, STARD13, TBXAS1, VAV3

Column: 41467_2023_42825_MOESM11_ESM.xlsx-BAM_2-Wilcoxon_Rank_Sum_Test_implemented_in_Seurat_FindMarkers
Caption: distinct subtypes of BAM cells represented in our data (Fig. 5a, b, Supplementary Data **8**)  Supplementary Data 8
Genes (152): ACSL1, ADAM28, ADAM9, ARHGAP26, ARID5B, ATF3, ATP13A3, ATP1B3, ATP6V0A1, AUTS2, AZI2, BASP1, BCAT1, BCL6, BHLHE41, BNC2, BNIP3L, BTAF1, CCNH, CD74, CD83, CHD1, CHSY1, CTNNB1, CTSB, CYCS, CYTIP, DENND4C, DHRS3, DOCK4, DOCK8, DUSP10, EGLN3, EIF2AK3, EIF4A3, ELF1, ELL, ELL2, EPB41L3, ERO1A, ERRFI1, ESYT2, FAM110B, FAM13A, FLT1, FMNL2, FNDC3A, FNIP2, FOSL2, FOXO3, FTH1, GAB2, GBE1, GK, GNA12, GNA13, H2AC6, H3-3B, HERPUD1, HIF1A, HK2, HLA-DRA, HLA-DRB1, HS3ST4, HSP90B1, HSPA5, IFRD1, INSIG1, IRAK2, IRAK3, KCNMA1, KCNQ3, KLF6, KMT2E, LYN, MAFF, MAP4K3, MB21D2, MIMS1, MITF, MSR1, MXI1, NAMPT, NCKAP5, NDRG1, NFIL3, NGLY1, NLRP3, NR4A2, NR4A3, NUP58, OLR1, PABPC4, PADI2, PAG1, PAPOLG, PDE3B, PDE8A, PDK3, PELI1, PFKFB3, PLEK, PLIN2, PNPLA8, PPARD, PPP1CB, PRDM1, PSAP, PTK2B, RAB1A, RAB20, RANBP2, RAPGEF1, RAPH1, RASSF3, REL, RGCC, RGS1, RLF, RNASE1, RNF144B, RNMT, SAMSN1, SAT1, SGK1, SH3BP5, SIPA1L1, SLC11A1, SLC16A10, SLC16A3, SLC2A3, SLC8A1, SNX9, SORT1, SPP1, SRGN, SSBP2, SSH2, ST6GALNAC3, SYTL3, TCF4, TET2, TEX14, TFRC, TMEM140, TNFRSF1B, UGCG, USP36, VEGFA, WDR45B, ZNF292, ZNF331

Column: 41467_2023_42825_MOESM11_ESM.xlsx-BAM_3-Wilcoxon_Rank_Sum_Test_implemented_in_Seurat_FindMarkers
Caption: distinct subtypes of BAM cells represented in our data (Fig. 5a, b, Supplementary Data **8**)  Supplementary Data 8
Genes (96): AMD1, AMPD3, ARG2, ARRDC3, ATP1B1, BAG3, BCAS2, BRD2, BTG1, BTG2, C6orf62, CACYBP, CCDC200, CEACAM21, CKS2, CLK1, CPEB4, CROCC, DNAJA1, DNAJB4, EIF4G2, EIF5, ERN1, ERO1B, FLOT1, FSCN1, GBP2, GIPC2, GLS, GNAS, GTF2A1, GYS1, H2BC5, HEXIM1, HMGB1, HMGCS1, HNRNPA2B1, HSPA4, HSPA8, HSPE1-MOB4, ID2, IDI1, IER3, IFT25, INTS6, JUN, KCTD12, KLHL28, LGMN, LPAR6, LRRC23, MAF1, MAFB, MYLIP, NABP1, NOP58, NUBP1, NUDT4, NUFIP2, NXF1, PABPC1, PLK2, POLG2, POLR2A, PPP1R10, PPP1R15A, PRDX1, RGS2, RIPK1, RUVBL2, SARAF, SECISBP2, SELENOP, SERPINB9, SERTAD2, SESN3, SLC20A1, SLC25A3, SLC38A2, SPTAN1, SRSF3, SRSF7, TACC1, TENT5A, TIMP3, TLE4, TMEM223, TNFRSF10D, TRA2B, TRIM69, TRMO, TUBA1C, UBE2D1, USPL1, YWHAG, ZNF844
